Source: Rummagene, which extracts columns of genes from supplementary tables. Genes are given as human symbols even where the study used another organism, and not in the table's order.

Genes (1173): A1CF, AACS, AAK1, AAMDC, AASS, ABCA6, ABCB6, ABCB7, ABCD2, ABCD3, ABCE1, ABCF1, ABI3BP, ACAA1, ACACB, ACAD8, ACAD9, ACADM, ACADS, ACAT1, ACLY, ACOT1, ACOT2, ACOT7, ACOT9, ACOX1, ACOX2, ACOX3, ACSF2, ACSF3, ACSL1, ACSL3, ACSM5, ACSS2, ACSS3, ACTN1, ACTN2, ACTN4, ACY1, ACYP2, ADD1, ADH1B, ADH5, ADH6, ADH7, ADHFE1, ADK, ADRM1, AEBP2, AGK, AGL, AGRN, AGXT2, AHCTF1, AHCY, AIFM1, AIFM2, AIMP1, ALDH2, ALDH5A1, ALDOA, ALDOC, ALG11, ALYREF, AMACR, AMT, ANK3, ANXA1, ANXA11, ANXA2, ANXA3, ANXA4, ANXA5, ANXA6, ANXA7, AOC3, AP1B1, AP1G1, AP1M1, AP2A1, AP2A2, AP2B1, AP2M1, APEH, APEX1, API5, APMAP, APOO, ARCN1, ARF4, ARF6, ARL1, ARL3, ARL6IP5, ARL8B, ARMC1, ARPC2, ARPC3, ARPC4, ARPC5, ARSA, ASAH1, ASB6, ASPH, ASPN, ATAD1, ATP4A, ATP5ME, ATP5MG, ATP5MK, ATP5PD, ATP5PF, ATP5PO, ATXN10, AZGP1, BAG2, BAG3, BAG6, BAX, BCAM, BCAP31, BCAT2, BDH1, BDH2, BLMH, BOLA2, BPHL, BPNT1, BRWD1, BST2, BTAF1, BTF3, BZW2, C6orf58, CAB39, CALD1, CALR, CALU, CAND1, CAND2, CAP1, CAP2, CAPZB, CASQ2, CAV1, CBR1, CBR4, CCAR2, CCN6, CCNA1, CCS, CCT6A, CD36, CD59, CD63, CD81, CD9, CDC27, CDC37, CDC42, CDIPT, CDS2, CDV3, CEMIP2, CHAF1A, CHD8, CHDH, CHTOP, CIAO1, CILP, CIRBP, CISD1, CISD2, CKAP4, CKAP5, CLCC1, CLGN, CLIC1, CLIC4, CLIC5, CLPX, CLU, CLYBL, CMA1, CMBL, CMC1, CMC2, CMYA5, CNBP, CNDP2, CNN1, CNN3, CNOT1, COA3, COA6, COA7, COASY, COG1, COG3, COMT, COPA, COPB1, COPB2, COPE, COPG1, COPS5, COPS7A, COQ3, COQ5, COQ6, COQ7, COQ8A, COQ9, COTL1, COX17, COX20, COX5A, COX5B, COX6C, COX7C, CPNE1, CPNE3, CPSF1, CPT1A, CPT1B, CPT1C, CPT2, CPVL, CREG1, CRIP2, CRK, CRKL, CRYAB, CRYL1, CRYM, CSDE1, CSE1L, CSK, CSN2, CSRP1, CSRP3, CTSG, CUL1, CUL2, CUL5, CUTA, CYB5A, CYB5B, CYCS, DAD1, DAG1, DBNL, DCAF1, DCN, DCPH1, DCTN1, DCTN2, DCTN4, DCUN1D1, DCXR, DDAH1, DDAH2, DDB1, DDOST, DDX1, DDX23, DDX3X, DDX46, DDX5, DDX6, DECR1, DEK, DENR, DERL1, DHCR7, DHRS1, DHRS4, DHRS7, DHX15, DHX33, DHX9, DLD, DLG1, DMAC2L, DMD, DNM1L, DNM2, DNPEP, DNPH1, DOCK7, DPM1, DPP3, DPP4, DPP7, DPYD, DPYS, DSG2, DTD1, DTNA, DUS3L, DUT, DYSF, ECH1, ECI1, ECI2, ECSIT, EDF1, EEA1, EEF1B2, EEF1D, EEF1G, EEF2, EFEMP1, EHD1, EHD2, EHD3, EHD4, EIF3A, EIF3B, EIF3D, EIF3E, EIF3F, EIF3J, EIF3K, EIF3L, EIF3M, ELAVL1, ELOB, ELOC, ELP1, EMB, EMC1, EMC2, EMD, EMG1, EPDR1, EPN1, EPPK1, EPS15, ERAP1, ERO1A, ERP29, ERP44, ESYT1, ETFA, ETFB, ETHE1, EWSR1, EXOG, FABP4, FABP5, FAHD1, FAS, FBLN1, FBLN2, FBLN5, FBN1, FBXO22, FDPS, FDX1, FGF1, FGF12, FGGY, FHIT, FHL1, FHL2, FIS1, FITM2, FKBP2, FKBP3, FKBP4, FKBP9, FLII, FLNA, FLNB, FLNC, FLOT1, FLOT2, FMC1, FN3K, FNTA, FNTB, FRG1, FSCN1, FUBP1, FUBP3, FUS, FXN, FXR1, FXYD1, G3BP1, G6PD, GAA, GALK1, GALK2, GALM, GALT, GAMT, GANAB, GAR1, GATB, GATD3, GATM, GCDH, GCN1, GCSH, GFM1, GFPT1, GGCT, GGH, GHITM, GLOD4, GLRX3, GLRX5, GMDS, GMFB, GMPPA, GMPPB, GMPR, GNA13, GNAI2, GNAI3, GNAO1, GPC1, GPD1L, GPD2, GPHN, GPNMB, GPX1, GPX3, GRB14, GRB2, GRB7, GRHPR, GRSF1, GSDMD, GSTK1, GSTM2, GSTM3, GSTO1, GSTP1, GSTT1, GSTZ1, GSX1, GYS1, GYS2, H1-0, H1-10, HACL2, HADHA, HADHB, HAGH, HCCS, HDGF, HDHD2, HDHD3, HDHD5, HEXA, HEXB, HGD, HGS, HHATL, HIBCH, HINT1, HINT2, HIP1R, HK1, HK2, HM13, HMGA1, HMGB1, HMGB2, HMGB3, HMGCL, HNMT, HNRNPC, HNRNPD, HNRNPF, HNRNPK, HNRNPL, HNRNPM, HNRNPR, HNRNPU, HPRT1, HSCB, HSD17B10, HSDL1, HSDL2, HSPA9, HSPB1, HSPB2, HSPB3, HSPB6, HSPB7, HSPB8, HTRA2, HUWE1, HYOU1, IAH1, ICAM1, IDE, IDH3A, IDH3B, IDH3G, IDI1, IFFO1, IGFBP5, IKBIP, ILF2, ILF3, ILK, IMP4, IMPA1, INF2, IPO5, IPO7, ISCA2, ISCU, ISOC1, ISOC2, IST1, ITIH3, ITPA, ITPR2, IVD, JPH2, KANK2, KHSRP, KIAA1217, KIF11, KIF15, KIF2A, KIF5B, KLC1, KLC4, KNL1, KPNB1, KRT8, KTN1, LACTB, LAD1, LAMA2, LAMA4, LAMA5, LAMB1, LAMB2, LAMC1, LAMP1, LAMP2, LASP1, LBP, LBR, LDB3, LDHA, LDHB, LDHD, LETM1, LHPP, LIMS1, LMAN1, LMAN2, LMCD1, LMNA, LMNB1, LMNB2, LMO7, LMOD2, LONP2, LOXL2, LPP, LRP1, LSM7, LTBP2, LTBP4, LUM, LYRM4, LYRM7, LZIC, MACF1, MAIP1, MANF, MAP1B, MAP4, MAPT, MAT2B, MATR3, MAVS, MCAM, MCAT, MCCC1, MCCC2, MCEE, MCTS1, MDM2, MDN1, MECP2, MECR, MEIOC, MEMO1, MESD, MFAP4, MFAP5, MFGE8, MFN1, MFN2, MGLL, MGST2, MGST3, MIA2, MICOS13, MIF, MKLN1, MLEC, MLIP, MMAB, MOGS, MOS, MPC1, MPC2, MPI, MPV17, MRE11, MRI1, MRPL58, MSH2, MSI2, MSRB2, MT-ATP6, MT-CO1, MT-CO2, MT-CO3, MT-CYB, MTAP, MTCH1, MTCH2, MTDH, MTX1, MTX2, MVP, MYDGF, MYH10, MYH11, MYH13, MYH14, MYH4, MYH6, MYH7, MYH8, MYH9, MYL3, MYL4, MYL6, MYL9, MYLK, MYLK3, MYO1B, MYO1C, MYO1D, MYO6, MYOF, MYOM1, MYOM2, MYOM3, MYOZ2, MYPN, MYZAP, NAA15, NAGK, NAGS, NAMPT, NASP, NCAM1, NCBP1, NCEH1, NCK1, NCKAP1, NDRG1, NDRG2, NDRG4, NEBL, NEDD8, NEK9, NENF, NEURL1, NEXN, NFS1, NFU1, NIBAN1, NID1, NID2, NIT1, NIT2, NLRC3, NLRX1, NME1, NME2, NOC2L, NOL10, NOL7, NOLC1, NPAS1, NPC2, NPLOC4, NPM1, NPTN, NQO1, NQO2, NRAP, NSA2, NSDHL, NSF, NSUN2, NSUN7, NT5C, NTMT1, NTPCR, NUBPL, NUCB1, NUCKS1, NUDC, NUDT21, NUDT4, NUDT5, NUTF2, OBSCN, OBSL1, OGDHL, OLA1, OPA1, OPA3, OPLAH, OS9, OSTF1, OTC, OTUB1, OVCA2, OXSM, OXSR1, P4HB, PA2G4, PABPC4, PAFAH1B1, PAIP1, PAK2, PALLD, PALM2AKAP2, PALMD, PAM16, PANK4, PARK7, PARP1, PARP9, PARVA, PCBP1, PCBP2, PCCA, PCCB, PCNA, PCNP, PDCD6, PDE12, PDE3A, PDIA3, PDIA4, PDIA6, PDK1, PDK2, PDP1, PDPR, PDXK, PEBP1, PECR, PEPD, PEX19, PFDN2, PGAM1, PGAM2, PGAM5, PGK1, PGK2, PGM1, PGM2, PGM3, PGM5, PGP, PGS1, PHB1, PHB2, PHGDH, PHPT1, PHYH, PIN1, PKP2, PKP4, PLCH1, PLD3, PLEC, PLIN3, PLOD3, PLP2, PLPP3, PMPCB, PMVK, PNPO, PNPT1, PODXL, PPCS, PPIA, PPIB, PPID, PPIF, PPIH, PPIL1, PPM1A, PPM1G, PPME1, PPP1CA, PPP1CB, PPP1R12A, PPP1R12B, PPP2R1A, PPP5C, PPT1, PRDX1, PRDX3, PRDX4, PRDX5, PRDX6, PRELP, PREP, PRG4, PRKDC, PRMT1, PRPF3, PRPS1, PRTN3, PSMD1, PSMD2, PSMD3, PSMD4, PSMD5, PSMD6, PSMD7, PSMD8, PSMD9, PSME1, PSME2, PSME3, PSMF1, PTBP1, PTCD3, PTER, PTGDS, PTGES2, PTGFRN, PTGIS, PTGR1, PTGR2, PTGR3, PTMA, PTPA, PUDP, PURA, PVR, PYGB, PYGL, PYGM, PYM1, QDPR, RAB10, RAB12, RAB14, RAB18, RAB1A, RAB1B, RAB21, RAB2A, RAB5A, RAB5B, RAB5C, RAB6A, RAB7A, RABL3, RAC1, RACK1, RAD18, RAD21, RAD50, RALA, RALY, RAN, RAP1A, RBKS, RBM14, RBM25, RBM3, RBMX, RCL1, RCN1, RDH10, RDH11, RDH13, RDH14, REEP5, RGN, RGS11, RHEB, RHOA, RHOB, RHOC, RHOT1, RHOT2, RIDA, RO60, ROCK2, ROMO1, RPIA, RPL14, RPN1, RPN2, RRAS, RRAS2, RSU1, RTCA, RTCB, RTN3, RTN4, RYR2, S100P, SACM1L, SAFB2, SAMM50, SAR1A, SAR1B, SARDH, SARNP, SBDS, SCLY, SCO1, SCP2, SCRIB, SCRN1, SCRN2, SCRN3, SDHA, SDHB, SDSL, SEC13, SEC63, SEPHS2, SERPINA1, SERPINA3, SF3B1, SF3B2, SF3B3, SFPQ, SFXN1, SFXN3, SFXN4, SGCA, SGCB, SGCD, SGCE, SGCG, SGTA, SIAE, SIL1, SKIC8, SKP1, SLC25A10, SLIRP, SLMAP, SMAD4, SMC1A, SMTN, SMYD1, SND1, SNRPA, SNRPD1, SNRPD2, SNRPD3, SNTA1, SNTB2, SNW1, SNX12, SNX14, SNX3, SON, SPAG1, SPCS2, SPEG, SPON1, SPRY4, SPTBN1, SRP14, SRRM2, SRSF1, SRSF2, SRSF3, SRSF7, SRSF9, SRXN1, SSBP1, SSPN, STAT1, STAT2, STAT3, STAU1, STBD1, STIP1, STK39, STRAP, STRN, STT3A, STT3B, STX4, STX5, STX7, SULT1A1, SUN2, SUOX, SUPT20H, SUPV3L1, SURF1, SURF4, SVIL, SYK, SYNC, SYNM, SYNPO, SYPL1, TACC2, TACO1, TAPBP, TBCA, TBCB, TBL2, TECR, TECRL, TERT, TFAM, TFG, TFRC, TGM2, THAP5, THEM6, THOP1, THSD4, TIGAR, TIMM13, TIMM21, TIMM44, TIMM50, TIMP3, TIPRL, TJP2, TKFC, TKT, TLN1, TLN2, TMED2, TMED4, TMED7, TMED9, TMLHE, TMOD1, TMX1, TMX2, TMX3, TMX4, TNNC1, TNNI1, TNNI3, TNNT2, TNPO1, TNS2, TNS3, TNXB, TOM1, TOMM40, TOMM6, TOP1, TOP2A, TPD52L2, TPM1, TPM2, TPM3, TPM4, TPP1, TPP2, TPR, TPT1, TPX2, TRA2B, TRAM1, TRAP1, TRIM24, TRIP10, TSFM, TSN, TSPO, TTC38, TUFM, TWF1, TWF2, TXLNA, TXLNB, TXNL1, TXNRD1, TXNRD2, TYRP1, U2AF2, UBA1, UBA3, UBAC1, UBE2K, UBE2M, UBE2N, UBR4, UBXN4, UCHL1, UCHL3, UCHL5, UFL1, UFM1, UGDH, UPF1, UQCC1, UQCC5, UQCR10, UQCR11, UQCRB, UQCRC1, UQCRC2, UQCRH, UQCRQ, USO1, UTP15, VAPB, VASP, VAT1, VBP1, VCAN, VCL, VDAC1, VDAC2, VDAC3, VPS25, VPS29, VPS35, VPS45, VPS4A, VSX2, VTA1, WASL, WBP2, WDR1, WDR77, WFS1, XIRP1, XIRP2, XPO1, XPO7, XRCC5, XRCC6, YIPF4, YKT6, ZC3H4, ZFHX4, ZFYVE19, ZMPSTE24, ZNF74, ZYX
Column: JAH3-14-e038945-s001.xlsx-DatasetS23_DIA_Prot_BMI_Corr-Protein

Genes (2162): A1CF, AACS, AAK1, AAMDC, AARS1, AARS2, AASDHPPT, AASS, ABAT, ABCA6, ABCB6, ABCB7, ABCD3, ABCE1, ABCF1, ABHD10, ABHD11, ABHD14B, ABHD16A, ABI3BP, ABLIM1, ABLIM3, ACAA1, ACAA2, ACACB, ACAD8, ACAD9, ACADM, ACADS, ACADSB, ACADVL, ACAT1, ACLY, ACO1, ACO2, ACOT1, ACOT13, ACOT2, ACOT7, ACOT9, ACOX1, ACOX2, ACOX3, ACP1, ACP2, ACSF2, ACSF3, ACSL1, ACSL3, ACSM5, ACSS1, ACSS2, ACSS3, ACTA1, ACTBL2, ACTN1, ACTN2, ACTN4, ACTR1A, ACTR1B, ACTR2, ACTR3, ACY1, ACYP2, ADD1, ADD3, ADH1B, ADH5, ADH6, ADH7, ADHFE1, ADI1, ADIPOQ, ADK, ADPRHL1, ADPRS, ADRM1, ADSL, ADSS1, AEBP2, AFDN, AFG3L2, AGK, AGL, AGRN, AGT, AGXT2, AHCTF1, AHCY, AHNAK, AIFM1, AIFM2, AIMP1, AK1, AK2, AK3, AK4, AKAP12, AKR1A1, AKR1B1, AKR1B10, AKR1C3, AKR1D1, AKR7A2, ALAD, ALDH16A1, ALDH1A1, ALDH1B1, ALDH1L1, ALDH2, ALDH3A2, ALDH4A1, ALDH5A1, ALDH6A1, ALDH7A1, ALDH8A1, ALDH9A1, ALDOA, ALDOC, ALG11, ALYREF, AMACR, AMT, ANK3, ANKRD1, ANKRD2, ANP32A, ANP32B, ANXA1, ANXA11, ANXA2, ANXA3, ANXA4, ANXA5, ANXA6, ANXA7, AOC3, AP1B1, AP1G1, AP1M1, AP2A1, AP2A2, AP2B1, AP2M1, APEH, APEX1, API5, APIP, APMAP, APOBEC2, APOO, APOOL, APPL1, APRT, ARCN1, ARF4, ARF6, ARG1, ARHGAP1, ARHGDIA, ARHGDIB, ARHGEF1, ARL1, ARL3, ARL6IP5, ARL8B, ARMC1, ARPC1A, ARPC1B, ARPC2, ARPC3, ARPC4, ARPC5, ARPC5L, ARSA, ASAH1, ASB6, ASL, ASPDH, ASPH, ASPN, ASPSCR1, ASS1, ATAD1, ATAD3A, ATIC, ATP1A1, ATP1A2, ATP1A3, ATP1B1, ATP2A2, ATP2B4, ATP4A, ATP5F1A, ATP5F1B, ATP5F1C, ATP5F1D, ATP5ME, ATP5MF, ATP5MG, ATP5MJ, ATP5MK, ATP5PB, ATP5PD, ATP5PF, ATP5PO, ATP6V0D1, ATP6V1A, ATP6V1B2, ATP6V1E1, ATPAF1, ATPAF2, ATXN10, AUH, AZGP1, B2M, BAG2, BAG3, BAG6, BAX, BCAM, BCAP31, BCAT2, BCKDHA, BCKDHB, BCKDK, BCL2L13, BCLAF1, BCS1L, BDH1, BDH2, BGN, BKGD, BLMH, BLVRA, BOLA2, BPHL, BPNT1, BRWD1, BSG, BST2, BTF3, BZW2, C11orf68, C8orf82, CAB39, CACNA2D1, CALD1, CALR, CALU, CAMK2B, CAMK2D, CAND1, CAND2, CANX, CAP1, CAP2, CAPN1, CAPN2, CAPNS1, CAPZA1, CAPZA2, CAPZB, CARHSP1, CARS2, CASK, CASQ2, CAST, CAV1, CAVIN1, CAVIN2, CAVIN3, CAVIN4, CBR1, CBR4, CCAR2, CCDC124, CCDC141, CCNA1, CCS, CCT2, CCT3, CCT4, CCT5, CCT6A, CCT7, CCT8, CD36, CD59, CD63, CD81, CD9, CDC27, CDC37, CDC42, CDH13, CDH2, CDIPT, CDKN2A, CDS2, CDV3, CEMIP2, CEP120, CEP131, CES1, CES2, CFL1, CFL2, CGN, CHAF1B, CHCHD3, CHD8, CHDH, CHMP1B, CHMP2A, CHMP4A, CHMP4B, CHRAC1, CHST13, CHTOP, CIAO1, CIAPIN1, CILP, CIRBP, CISD1, CISD2, CKAP4, CKAP5, CKB, CKM, CKMT2, CLCC1, CLEC3B, CLGN, CLIC1, CLIC4, CLIC5, CLNS1A, CLPX, CLTC, CLTCL1, CLUH, CLYBL, CMA1, CMBL, CMPK1, CMYA5, CNBP, CNDP2, CNN1, CNN3, CNOT1, CNOT12, CNP, COA3, COA6, COA7, COASY, COG1, COG3, COL12A1, COL14A1, COL15A1, COL18A1, COL1A1, COL1A2, COL3A1, COL4A1, COL4A2, COL6A1, COL6A2, COL6A3, COL6A6, COLGALT1, COMT, COMTD1, COPA, COPB1, COPB2, COPE, COPG1, COPS2, COPS5, COPS7A, COQ10B, COQ3, COQ5, COQ6, COQ7, COQ8A, COQ9, CORO1B, CORO1C, COTL1, COX17, COX20, COX4I1, COX5A, COX5B, COX6B1, COX6C, COX7A1, COX7A2, COX7A2L, COX7C, COXFA4, CPA3, CPLANE1, CPNE1, CPNE3, CPOX, CPPED1, CPQ, CPS1, CPSF1, CPT1A, CPT1B, CPT2, CPVL, CRAT, CREG1, CRIP2, CRK, CRKL, CRYAB, CRYL1, CRYM, CRYZ, CS, CSDE1, CSE1L, CSK, CSNK1A1, CSNK2A1, CSRP1, CSRP3, CST3, CSTB, CTNNA1, CTNNA2, CTNNA3, CTNNB1, CTSB, CTSD, CTSG, CTSH, CTSL, CTSZ, CTTN, CUL1, CUL2, CUL5, CUTA, CXADR, CYB5A, CYB5B, CYB5R1, CYB5R3, CYC1, CYCS, CYFIP1, CYP27A1, CYP2J2, CYP4F3, CYP51A1, CZIB, D2HGDH, DAD1, DAG1, DAP3, DARS1, DARS2, DBI, DBNL, DBT, DCAF1, DCAF11, DCLRE1A, DCN, DCPH1, DCTN1, DCTN2, DCTN4, DCUN1D1, DCXR, DDAH1, DDAH2, DDB1, DDOST, DDRGK1, DDT, DDX1, DDX23, DDX39B, DDX3X, DDX46, DDX5, DDX6, DECR1, DEK, DENR, DERL1, DES, DGLUCY, DHCR7, DHODH, DHRS1, DHRS4, DHRS7, DHTKD1, DHX15, DHX33, DHX9, DIABLO, DIAPH2, DICER1, DLAT, DLD, DLG1, DLST, DMAC2L, DMD, DMGDH, DMTN, DNAJA2, DNAJA3, DNAJB4, DNAJB6, DNAJC11, DNM1L, DNM2, DNPEP, DNPH1, DOCK7, DPM1, DPP3, DPP4, DPP7, DPT, DPYD, DPYS, DPYSL2, DPYSL3, DSG2, DSP, DSTN, DTD1, DTNA, DUSP3, DUT, DYNC1H1, DYNC1I2, DYNC1LI1, DYNC1LI2, DYNLL2, DYSF, EARS2, ECH1, ECHDC1, ECHDC2, ECHDC3, ECHS1, ECI1, ECI2, ECSIT, EDF1, EEA1, EEF1A2, EEF1B2, EEF1D, EEF1G, EEF2, EFEMP1, EFTUD2, EHD1, EHD2, EHD3, EHD4, EHHADH, EIF2B3, EIF2B4, EIF2S1, EIF2S2, EIF2S3, EIF3A, EIF3B, EIF3D, EIF3E, EIF3F, EIF3J, EIF3K, EIF3L, EIF3M, EIF4A1, EIF4A2, EIF4A3, EIF4B, EIF4E, EIF4G1, EIF4G2, EIF4H, EIF5, EIF5A, EIF5B, EIF6, ELAVL1, ELOB, ELOC, ELP1, EMB, EMC1, EMC2, EMD, EMG1, EMILIN1, EML2, EML4, ENDOG, ENO1, ENO2, ENO3, ENOPH1, EPB41L2, EPDR1, EPHX1, EPHX2, EPN1, EPPK1, EPRS1, EPS15, ERAP1, ERGIC1, ERLEC1, ERLIN2, ERO1A, ERP29, ERP44, ESD, ESYT1, ESYT2, ETF1, ETFA, ETFB, ETFDH, ETFRF1, ETHE1, EWSR1, EXOG, EZR, FABP3, FABP4, FABP5, FAH, FAHD1, FAHD2A, FAM114A1, FAM162A, FARSA, FARSB, FASN, FBL, FBLIM1, FBLN1, FBLN2, FBLN5, FBN1, FBP1, FBXO22, FDPS, FDX1, FDXR, FERMT2, FGF1, FGF12, FGGY, FH, FHIT, FHL1, FHL2, FIS1, FITM2, FKBP1A, FKBP2, FKBP3, FKBP4, FKBP9, FLII, FLNA, FLNB, FLNC, FLOT1, FLOT2, FLT4, FMC1, FN3K, FNDC3A, FNTA, FNTB, FRG1, FSCN1, FUBP1, FUBP3, FUNDC1, FUNDC2, FUS, FXN, FXR1, FXYD1, G3BP1, G6PD, GAA, GADD45GIP1, GALK1, GALK2, GALM, GALT, GAMT, GANAB, GAPDH, GAR1, GARS1, GART, GATB, GATD3, GATM, GBE1, GCDH, GCLC, GCN1, GCSH, GDI1, GDI2, GEMIN5, GET3, GFM1, GFPT1, GFUS, GGCT, GGH, GHITM, GINS2, GJA1, GLG1, GLO1, GLOD4, GLRX, GLRX3, GLRX5, GLUD1, GLUL, GLYCTK, GMDS, GMFB, GMPPA, GMPPB, GMPR, GMPS, GNA13, GNAI2, GNAI3, GNAO1, GNB1, GNB2, GNPDA1, GORASP2, GOT1, GOT2, GPC1, GPD1, GPD1L, GPD2, GPHN, GPI, GPNMB, GPS1, GPT, GPT2, GPX1, GPX3, GRB14, GRB2, GRB7, GRHPR, GRIPAP1, GRPEL1, GRSF1, GSDMD, GSN, GSR, GSS, GSTK1, GSTM2, GSTM3, GSTO1, GSTP1, GSTZ1, GYG1, GYS1, GYS2, H1-0, H1-10, H1-2, H1-4, H1-5, H2AC21, H4C9, H6PD, HAAO, HACL2, HADH, HADHA, HADHB, HAGH, HAL, HARS1, HARS2, HCCS, HDGF, HDGFL3, HDHD2, HDHD3, HDHD5, HEXA, HEXB, HGD, HGS, HHATL, HIBADH, HIBCH, HIGD1A, HINT1, HINT2, HIP1R, HK1, HK2, HM13, HMGA1, HMGB1, HMGB2, HMGB3, HMGCL, HMGCS2, HNMT, HNRNPA0, HNRNPA1, HNRNPA2B1, HNRNPA3, HNRNPAB, HNRNPC, HNRNPD, HNRNPDL, HNRNPF, HNRNPH1, HNRNPH2, HNRNPH3, HNRNPK, HNRNPL, HNRNPM, HNRNPR, HNRNPU, HP1BP3, HPRT1, HRC, HS1BP3, HSCB, HSD17B10, HSD17B12, HSD17B4, HSD17B8, HSDL1, HSDL2, HSP90AA1, HSP90AB1, HSP90B1, HSPA2, HSPA4, HSPA4L, HSPA5, HSPA8, HSPA9, HSPB1, HSPB2, HSPB3, HSPB6, HSPB7, HSPB8, HSPBP1, HSPD1, HSPE1, HSPG2, HSPH1, HTATIP2, HTRA2, HUWE1, HYOU1, IAH1, IARS1, IARS2, IBA57, ICAM1, IDE, IDH1, IDH2, IDH3A, IDH3B, IDH3G, IDI1, IFFO1, IGFBP5, IKBIP, ILF2, ILF3, ILK, IMMT, IMP4, IMPA1, IMPDH2, INF2, IPO5, IPO7, IQGAP1, ISCA2, ISCU, ISOC1, ISOC2, IST1, ITGA1, ITGA6, ITGA7, ITGAV, ITGB1, ITIH3, ITPA, ITPR2, IVD, JPH2, JUP, KANK2, KARS1, KCTD12, KGD4, KHSRP, KIAA1217, KIF11, KIF15, KIF2A, KIF5B, KLC1, KLC4, KLHL41, KNL1, KPNA4, KPNB1, KRT1, KRT10, KRT14, KRT16, KRT2, KRT5, KRT8, KRT9, KTN1, L2HGDH, L3HYPDH, LACTB, LACTB2, LAD1, LAMA2, LAMA4, LAMA5, LAMB1, LAMB2, LAMC1, LAMP1, LAMP2, LAMTOR1, LAMTOR3, LANCL1, LAP3, LARS1, LARS2, LASP1, LBP, LBR, LCLAT1, LCP1, LDB3, LDHA, LDHB, LDHD, LETM1, LETMD1, LGALS1, LGALS3, LGALS3BP, LHPP, LIG1, LIMCH1, LIMS1, LMAN1, LMAN2, LMAN2L, LMCD1, LMNA, LMNB1, LMNB2, LMO7, LMOD2, LNPEP, LNPK, LONP1, LONP2, LOXL2, LPCAT3, LPP, LRG1, LRP1, LRPAP1, LRPPRC, LRRC40, LRRC47, LRRC59, LSM7, LSS, LTA4H, LTBP2, LTBP4, LUM, LYPLA1, LYPLAL1, LYRM4, LYRM7, LZIC, M6PR, MACF1, MACROD1, MACROH2A1, MAIP1, MANF, MAOA, MAOB, MAP1B, MAP2K3, MAP3K19, MAP3K20, MAP4, MAP4K4, MAPK1, MAPK14, MAPK3, MAPRE1, MAPT, MARCHF5, MARCKS, MARS1, MAT2A, MAT2B, MATR3, MAVS, MCAM, MCCC1, MCCC2, MCEE, MCTS1, MDH1, MDH2, MDM2, MDN1, ME1, ME2, ME3, MECP2, MECR, MEIOC, MEMO1, MESD, METTL14, MFAP4, MFAP5, MFGE8, MFN1, MFN2, MGLL, MGST2, MGST3, MIA2, MICOS13, MIF, MIMS1, MIMS2, MINPP1, MIX23, MKLN1, MLEC, MLIP, MLYCD, MMAB, MMUT, MOGS, MOS, MPC1, MPC2, MPI, MPO, MPST, MPV17, MRE11, MRI1, MRPL11, MRPL13, MRPL14, MRPL15, MRPL19, MRPL2, MRPL20, MRPL21, MRPL22, MRPL27, MRPL3, MRPL37, MRPL38, MRPL39, MRPL40, MRPL41, MRPL46, MRPL47, MRPL54, MRPL58, MRPS10, MRPS11, MRPS15, MRPS16, MRPS17, MRPS2, MRPS22, MRPS23, MRPS24, MRPS27, MRPS28, MRPS31, MRPS33, MRPS34, MRPS35, MRPS7, MRPS9, MSI2, MSN, MSRB2, MTAP, MTCH1, MTCH2, MTDH, MTHFD1, MTHFR, MTIF2, MTIF3, MTX1, MTX2, MVD, MVP, MYBBP1A, MYBPC3, MYDGF, MYH10, MYH11, MYH13, MYH14, MYH4, MYH6, MYH7, MYH8, MYH9, MYL2, MYL3, MYL4, MYL6, MYL7, MYL9, MYLK, MYLK3, MYO18A, MYO1B, MYO1C, MYO1D, MYO6, MYOF, MYOM1, MYOM2, MYOM3, MYOZ2, MYPN, NAA15, NADK2, NAE1, NAGA, NAGK, NAGS, NAMPT, NANS, NAP1L1, NAP1L4, NAPA, NAPRT, NARS1, NARS2, NASP, NAXD, NAXE, NCAM1, NCBP1, NCEH1, NCK1, NCKAP1, NDRG1, NDRG2, NDRG4, NDUFA10, NDUFA11, NDUFA12, NDUFA13, NDUFA2, NDUFA3, NDUFA5, NDUFA6, NDUFA7, NDUFA8, NDUFA9, NDUFAF2, NDUFAF3, NDUFAF4, NDUFAF5, NDUFB1, NDUFB10, NDUFB11, NDUFB2, NDUFB3, NDUFB4, NDUFB5, NDUFB6, NDUFB7, NDUFB8, NDUFC2, NDUFS1, NDUFS2, NDUFS3, NDUFS4, NDUFS5, NDUFS6, NDUFS7, NDUFS8, NDUFV1, NDUFV2, NDUFV3, NEBL, NEDD8, NEK9, NENF, NES, NEU1, NEXN, NFS1, NFU1, NHERF2, NHLRC2, NIBAN1, NID1, NID2, NIF3L1, NIPSNAP1, NIPSNAP2, NIPSNAP3A, NIPSNAP3B, NIT1, NIT2, NLN, NLRC3, NLRX1, NME1, NME2, NME3, NMNAT3, NNT, NOC2L, NOL10, NOL7, NOLC1, NPAS1, NPC2, NPEPPS, NPLOC4, NPM1, NPTN, NQO1, NQO2, NRAP, NSA2, NSDHL, NSF, NSFL1C, NSUN2, NSUN7, NT5C, NT5C3A, NT5DC1, NTMT1, NTPCR, NUBPL, NUCB1, NUCKS1, NUCLEOLIN, NUDC, NUDT16, NUDT19, NUDT21, NUDT4, NUDT5, NUP133, NUP153, NUTF2, OBSCN, OBSL1, OCIAD1, OGDH, OGDHL, OGN, OLA1, OPA1, OPA3, OPLAH, OS9, OSTF1, OTC, OTUB1, OVCA2, OXCT1, OXSM, OXSR1, P4HB, PA2G4, PABPC4, PACSIN2, PACSIN3, PAFAH1B1, PAFAH1B2, PAH, PAICS, PAIP1, PAK2, PALLD, PALM2AKAP2, PALMD, PAM16, PANK4, PARK7, PARP1, PARP9, PARVA, PC, PCBD1, PCBD2, PCBP1, PCBP2, PCCA, PCCB, PCK1, PCMT1, PCNA, PCNP, PCYOX1, PCYT2, PDAP1, PDCD10, PDCD6, PDCD6IP, PDE12, PDE3A, PDHA1, PDHB, PDHX, PDIA3, PDIA4, PDIA6, PDK1, PDK2, PDLIM1, PDLIM3, PDLIM5, PDLIM7, PDP1, PDPR, PDXK, PDXP, PEBP1, PECR, PEPD, PEX19, PFAS, PFDN2, PFKFB2, PFKL, PFKM, PFKP, PFN1, PFN2, PGAM1, PGAM2, PGAM5, PGD, PGK1, PGK2, PGLS, PGM1, PGM2, PGM3, PGM5, PGP, PGRMC1, PGRMC2, PHB1, PHB2, PHGDH, PHKB, PHPT1, PHYH, PHYKPL, PIN1, PIPOX, PITHD1, PITPNA, PITPNB, PITRM1, PKM, PKP2, PKP4, PLAA, PLCH1, PLCXD3, PLD3, PLEC, PLGRKT, PLIN3, PLN, PLOD3, PLP2, PLPBP, PLPP3, PLS3, PLXNB2, PMAIP1, PMPCA, PMPCB, PMVK, PNP, PNPO, PNPT1, PODXL, POFUT1, POLDIP2, POLR2M, POPDC1, POR, PPA1, PPA2, PPCS, PPFIBP1, PPIA, PPIB, PPID, PPIF, PPIH, PPIL1, PPM1A, PPM1G, PPME1, PPP1CA, PPP1CB, PPP1R12A, PPP1R12B, PPP1R12C, PPP1R7, PPP2CA, PPP2R1A, PPP2R1B, PPP2R2A, PPP2R5A, PPP2R5D, PPP5C, PPT1, PRDX1, PRDX3, PRDX4, PRDX5, PRDX6, PRELP, PREP, PRKAA2, PRKACA, PRKACB, PRKAG1, PRKAR1A, PRKAR2A, PRKCSH, PRKDC, PRMT1, PRMT5, PRPF3, PRPS1, PRPSAP2, PRTN3, PRXL2A, PSAP, PSAT1, PSMA1, PSMA2, PSMA3, PSMA4, PSMA5, PSMA6, PSMA7, PSMB1, PSMB2, PSMB3, PSMB4, PSMB5, PSMB6, PSMB7, PSMB8, PSMB9, PSMC1, PSMC2, PSMC3, PSMC4, PSMC5, PSMC6, PSMD1, PSMD11, PSMD12, PSMD13, PSMD14, PSMD2, PSMD3, PSMD4, PSMD5, PSMD6, PSMD7, PSMD8, PSMD9, PSME1, PSME2, PSME3, PSMF1, PSPH, PTBP1, PTCD3, PTDSS1, PTER, PTGDS, PTGES2, PTGES3, PTGFRN, PTGIS, PTGR1, PTGR2, PTGR3, PTMA, PTPA, PTPMT1, PTPN1, PTPN11, PUDP, PURA, PVR, PYGB, PYGL, PYGM, PYM1, QARS1, QDPR, QNG1, RAB10, RAB11B, RAB12, RAB14, RAB18, RAB1A, RAB1B, RAB21, RAB2A, RAB3GAP2, RAB5A, RAB5B, RAB5C, RAB6A, RAB7A, RABGGTA, RABGGTB, RABL3, RAC1, RACK1, RAD18, RAD21, RAD23A, RAD23B, RAD50, RALA, RALY, RAN, RANBP1, RAP1A, RARS1, RAVER1, RBKS, RBM12B, RBM14, RBM25, RBM3, RBMX, RBP1, RBP7, RCL1, RCN1, RDH10, RDH11, RDH13, RDH14, RDX, RECQL, REEP5, REXO2, RGN, RHEB, RHOA, RHOB, RHOC, RHOT1, RHOT2, RIDA, RMDN1, RNH1, RNPEP, RO60, ROCK2, ROMO1, RPIA, RPL10A, RPL11, RPL12, RPL13, RPL14, RPL15, RPL17, RPL18, RPL18A, RPL21, RPL22, RPL23, RPL23A, RPL24, RPL27, RPL27A, RPL28, RPL29, RPL3, RPL30, RPL31, RPL32, RPL34, RPL35, RPL35A, RPL36, RPL37A, RPL38, RPL3L, RPL4, RPL5, RPL6, RPL7, RPL7A, RPL8, RPL9, RPLP0, RPLP2, RPN1, RPN2, RPS10, RPS11, RPS12, RPS13, RPS14, RPS15, RPS15A, RPS16, RPS17, RPS18, RPS19, RPS2, RPS20, RPS21, RPS23, RPS24, RPS25, RPS26, RPS28, RPS3, RPS3A, RPS4X, RPS5, RPS6, RPS6KA3, RPS7, RPS8, RPS9, RPSA, RRAS, RRAS2, RRM2, RSL1D1, RSU1, RTCA, RTCB, RTN3, RTN4, RUVBL1, RUVBL2, RYR2, S100A1, S100A10, S100A11, S100A13, S100A4, S100A8, S100A9, S100P, SACM1L, SAFB2, SAMHD1, SAMM50, SAR1A, SAR1B, SARDH, SARNP, SARS1, SARS2, SART1, SBDS, SCARB2, SCCPDH, SCLY, SCO1, SCP2, SCRIB, SCRN1, SCRN2, SCRN3, SDHA, SDHB, SDHC, SDHD, SDR39U1, SDSL, SEC11A, SEC13, SEC16A, SEC22B, SEC23A, SEC24C, SEC31A, SEC61B, SEC63, SELENOW, SEPHS2, SERBP1, SERPINA1, SERPINA3, SERPINB1, SERPINB6, SERPINB9, SERPINH1, SF1, SF3B1, SF3B2, SF3B3, SFPQ, SFXN1, SFXN3, SFXN4, SGCA, SGCB, SGCD, SGCE, SGCG, SGTA, SH3BGR, SH3BGRL, SH3BGRL3, SHMT2, SHROOM3, SIAE, SIL1, SIRT3, SIRT5, SKIC8, SKP1, SLC16A1, SLC25A1, SLC25A10, SLC25A11, SLC25A12, SLC25A13, SLC25A19, SLC25A20, SLC25A24, SLC25A3, SLC25A4, SLC25A42, SLC25A46, SLC25A5, SLC25A6, SLC27A2, SLC27A5, SLC27A6, SLC2A1, SLC2A4, SLC8A1, SLIRP, SLMAP, SMAD4, SMARCA5, SMC1A, SMIM20, SMS, SMTN, SMYD1, SND1, SNRNP70, SNRPA, SNRPA1, SNRPD1, SNRPD2, SNRPD3, SNRPE, SNRPF, SNTA1, SNTB2, SNU13, SNW1, SNX12, SNX14, SNX3, SOD1, SOD3, SON, SORBS1, SORBS2, SORBS3, SORD, SPATA20, SPCS2, SPEG, SPON1, SPR, SPRYD4, SPTAN1, SPTBN1, SQSTM1, SRI, SRL, SRM, SRP14, SRRM2, SRSF1, SRSF11, SRSF2, SRSF3, SRSF7, SRSF9, SRXN1, SSB, SSBP1, SSPN, SSR1, SSR4, STARD10, STAT1, STAT2, STAT3, STAU1, STBD1, STIP1, STK39, STOML2, STRAP, STRN, STT3A, STT3B, STX4, STX5, STX7, SUB1, SUCLA2, SUCLG1, SUCLG2, SUGCT, SUGT1, SULT1A1, SUN2, SUOX, SUPT16H, SUPV3L1, SURF1, SURF4, SVIL, SWAP70, SYNCRIP, SYNGR2, SYNJ2BP, SYNM, SYNPO, SYNPO2, SYNPO2L, SYPL1, TACC2, TACO1, TAGLN, TAGLN2, TALDO1, TANGO2, TAPBP, TARDBP, TARS1, TARS2, TATDN1, TAX1BP3, TBC1D4, TBCA, TBCB, TBL2, TCAP, TCP1, TECR, TECRL, TFAM, TFG, TFRC, TGFBI, TGM2, THAP5, THBS1, THEM6, THNSL1, THOP1, THRAP3, THSD4, TIGAR, TIMM10B, TIMM13, TIMM21, TIMM44, TIMM50, TIMMDC1, TIMP3, TINAGL1, TIPRL, TJP1, TJP2, TK2, TKFC, TKT, TLN1, TLN2, TM7SF2, TM9SF3, TMED10, TMED2, TMED4, TMED7, TMED9, TMEM109, TMEM126B, TMEM128, TMEM143, TMEM14C, TMEM176B, TMEM205, TMEM263, TMEM33, TMEM43, TMEM65, TMEM70, TMLHE, TMOD1, TMT1A, TMT1B, TMX1, TMX2, TMX3, TMX4, TNNC1, TNNI1, TNNI3, TNNT2, TNPO1, TNS1, TNS2, TNXB, TOLLIP, TOM1, TOM1L2, TOMM40, TOMM6, TOMM70, TOP1, TOP2A, TOR1AIP1, TP53I3, TPD52L2, TPI1, TPM1, TPM2, TPM3, TPM4, TPP1, TPP2, TPR, TPT1, TPX2, TRA2B, TRAM1, TRAP1, TRAPPC3, TRAPPC5, TRIM24, TRIP10, TRMT2A, TSFM, TSG101, TSN, TSPO, TST, TTC38, TTLL12, TTN, TUBA4A, TUBA8, TUBB, TUBB2A, TUBB4B, TUBB6, TUFM, TWF1, TWF2, TXLNA, TXLNB, TXN, TXN2, TXNDC12, TXNDC17, TXNDC5, TXNL1, TXNRD1, TXNRD2, TYMP, U2AF2, UBA1, UBA3, UBAC1, UBE2K, UBE2L3, UBE2M, UBE2N, UBE2V1, UBE2V2, UBR4, UBXN4, UCHL1, UCHL3, UCHL5, UFL1, UFM1, UGDH, UGGT1, UGP2, UGT1A6, UGT2B17, UGT2B4, UGT2B7, UNC45A, UNC45B, UPF1, UQCC1, UQCC5, UQCR10, UQCR11, UQCRB, UQCRC1, UQCRC2, UQCRFS1, UQCRH, UQCRQ, UROD, USO1, USP14, USP15, USP5, USP7, UTP15, VAPB, VARS1, VASP, VAT1, VBP1, VCAN, VCL, VCP, VDAC1, VDAC2, VDAC3, VIM, VKORC1, VPS25, VPS26A, VPS26B, VPS29, VPS33B, VPS35, VPS45, VPS4A, VSNL1, VTA1, WARS1, WASL, WBP2, WDR1, WDR77, WFS1, XIRP1, XIRP2, XPNPEP1, XPNPEP3, XPO1, XPO7, XRCC5, XRCC6, YARS1, YARS2, YBX1, YBX3, YIPF4, YKT6, YWHAB, YWHAE, YWHAG, YWHAH, YWHAQ, YWHAZ, ZC3H4, ZFHX4, ZFYVE19, ZMPSTE24, ZNF207, ZNF74, ZYX
Column: JAH3-14-e038945-s001.xlsx-DatasetS24_DIA-MS_prot_by_WGCNA-Ensembl_ID

Paper: PMC12132713 (part 4 of 4)
